Paper: PMC3712983
Gene lists read by software from the paper's tables and supplementary files (Rummagene). Names were converted to human gene symbols, whatever the organism studied; row order is not kept.

Column: pone.0068335.pdf-1-Unnamed_7
Genes (25): ASB4, C1orf50, CCDC54, CCL1, CD46, CERS3, CRHBP, CROCC, DIS3L2, EHBP1, FAM167A, FAM53C, KIAA0232, L3MBTL1, MIXL1, MMP1, NAE1, OR1J1, PDCD11, PHRF1, SLC39A12, SPAG6, TESK2, TTLL5, ZDHHC23

Column: pone.0068335.pdf-5-Unnamed_7
Genes (7): BCCIP, KYAT3, MIMS2, NOD2, NPTN, RPUSD4, SLC67A2

Column: pone.0068335.pdf-6-Unnamed_5
Genes (30): ALAS2, BCL2L10, BLTP3A, C11orf71, CA1, CORIN, DTX3, EPHA1, FCRLA, FSHR, KIF13B, MAP3K4, MLXIP, NR1D1, PRSS38, PSMC3IP, REC8, SLFN14, SOAT2, SP110, SPTA1, STING1, TENM4, TENT5C, TESK2, TMCO4, TMEM212, TSPAN33, VSIG2, ZCWPW2

Column: pone.0068335.pdf-7-Unnamed_7
Genes (28): AQP1, CA2, CCNB3, CD2, CIART, COL7A1, CPA5, DIS3L2, DMRT2, DMXL2, FCRL3, GPR52, HPDL, IAPP, IFT54, KLHL17, LYPD5, MCEMP1, MORN4, OGT, PALM2AKAP2, RBM6, SP100, SRPK3, SYK, TAFA4, TMPRSS11E, WDR13

Column: pone.0068335.pdf-8-Unnamed_5
Genes (9): AFMID, ASB4, ATP7A, BPGM, CCDC54, MBD6, PZP, TINF2, TRIM65

Column: pone.0068335.pdf-9-Unnamed_3
Genes (26): AIG1, ATAT1, BPNT1, CCT2, CRYAA, CUL3, ERLEC1, FAM184B, GAPDHS, GPBP1, IFRD1, INSIG2, KRAS, MTUS1, MYO1E, OLA1, OTUD6A, PFDN5, PHTF2, SSB, TANK, TMEM109, TMEM38B, TPT1, ZFP69, ZNF638

Column: pone.0068335.pdf-10-Unnamed_6
Genes (34): ALG9, ARNT, ATP5MK, BCCIP, CD302, CRIP3, DCUN1D4, EIF2S1, EIF3M, FBXW7, FGGY, GUCY1B1, HNRNPC, IFIH1, IQGAP3, LSG1, MRPL1, NOL10, NOL11, ORMDL3, PDIK1L, PHF6, PPHLN1, RPL26, RPN1, SAP30, SMARCA5, TIAL1, TTN, TTYH1, USP16, WAC, YWHAQ, ZNF326

Column: pone.0068335.pdf-11-Unnamed_10
Genes (40): ACTA1, AP4S1, BMF, CDC37L1, CDX1, CLDN16, CYP7A1, DHRS13, DHX9, DNAJB4, ENAH, IQSEC3, KDM4A, KPNA4, MACROD2, MXD1, NCALD, NOXRED1, PDZD4, PKN2, PLN, PRKCB, RNF222, RNF38, RUFY1, RWDD3, SERGEF, SHROOM3, SMARCA1, SNTA1, SOX5, SRP54, TBK1, TMEM70, TTC21B, TXNIP, WWP1, XRN1, ZFR, ZNF800

Column: pone.0068335.pdf-12-Unnamed_7
Genes (40): AAK1, ACTA1, ACTBL2, ADAMTS17, ADAT2, ASF1A, BMP7, C1QL3, CLTA, CRYZL1, CSDE1, DNAJC6, ECT2, ELOVL5, GJD3, HCFC1R1, HMX2, IQCE, ITGB8, JAM2, KCTD15, KIF20A, KLF1, MYL6B, NOAZFP, NOL8, NUDCD2, OTUD7A, PLA2G4C, PLP1, POU2F3, PPP1R8, RPL3L, SALL1, SIGLEC14, SKIC8, SPATA24, THAP6, WBP4, ZMYM1

Column: pone.0068335.pdf-13-Unnamed_7
Genes (38): AADAT, ASB10, ATAD2, ATG4C, BPIFB6, C1RL, CADM1, DYM, ELMOD2, ENO2, FAM177A1, FLNA, GLYATL3, GNG3, HIF1A, HOXC11, IGSF9, INPPL1, ISL2, ITGA10, KL, LRP1, MED19, NCKAP1, NECTIN3, NGFR, PABPC4, PCBP3, PHIP, PPEF1, PPIG, RC3H2, SERTAD4, SPRR3, TAGLN3, XKRX, ZBTB44, ZZZ3

Column: pone.0068335.pdf-14-Unnamed_5
Genes (32): ACTN2, ATF1, BEND6, CALHM6, CDC73, DLG2, EVC, G3BP2, GTF2F2, HIBADH, HNF1B, HSH2D, INSIG1, IRAK1BP1, KYNU, LAMTOR3, MICAL1, NMT2, PEX1, RAB23, RASGEF1A, RPL32, SMARCAD1, SNTG1, STX2, SUCLG1, SYT12, TMED4, TOP2B, UGT8, USP3, VPS4A

Column: pone.0068335.pdf-15-Unnamed_9
Genes (37): ABLIM1, ABRAXAS1, AMHR2, ANKRD44, CD83, CHMP2B, CRB1, CYP11B2, DLG3, EEF1AKMT2, FAM107B, FAM13C, GK5, GNB3, GORAB, GPR68, GSX2, HERC5, KMT2C, LAMA2, LHB, LTN1, MYBBP1A, NIPA1, NUMB, PRMT3, PTGR2, RFX2, RNF168, SCOC, SNAP25, STK39, TBC1D15, TMPO, TRDMT1, TSLIG3B, ZC3H7A

Column: pone.0068335.pdf-17-Unnamed_5
Genes (30): C11orf71, C1orf50, CA1, CMTM2, CPA5, DMRT2, EPHA1, FBP1, FSHR, GARIN6, HPDL, IL20RA, IQUB, KIF13B, KIF21A, LYPD5, MCEMP1, MRS2, MS4A2, PLEKHG6, PRSS38, SCGB3A1, SLC18A1, SLC9A8, SLFN14, SP110, SPTA1, TENT5C, TMEM212, TMPRSS11E

Column: pone.0068335.pdf-18-Unnamed_4
Genes (33): AFMID, ALAS2, CCL19, CCNB3, CD4, CES4A, CHRNE, CLEC1B, CNP, CSF2, DNHD1, FCHSD1, FRRS1L, GBA3, GPR119, GPR52, IAPP, INSL5, KLF13, LTN1, MMP1, PRR3, RBM6, SLC15A5, SOAT2, SPMIP7, STAMBPL1, STAR, TMEM267, TRIM67, TSPAN33, TYMP, ZDHHC23

Column: pone.0068335.pdf-19-Unnamed_4
Genes (36): ACTRT1, ASB4, ATP4A, ATP8B2, BLTP3A, CA2, CD2, CYP26C1, ELOVL3, FAM167A, FBP1, FCRLA, GALNT13, GARIN1A, GLB1L3, IRX2, KCTD19, NAV2, OTOP2, PCARE, PCTP, PIGR, PRPF18, RASGRP4, RINL, SLC14A1, SLC39A12, SLC7A13, SPATS1, SPNS3, STING1, SYK, TRIM35, TRIM65, UBASH3B, ZCWPW2

Column: pone.0068335.pdf-20-Unnamed_5
Genes (33): BCL2L10, CCDC54, CD244, CEL, CLIC2, COL17A1, CORIN, DQX1, DTX3, FKBP1B, FLT3, FSTL5, KCNK1, KLHL1, KRTAP19-4, LRRTM4, MAPKBP1, MIXL1, MORN4, MPP2, P2RY10, PLCZ1, PRG3, PTCH2, PZP, RET, SCML4, SPINK1, SSTR2, TINF2, VSIG2, XKRX, ZDHHC19

Column: pone.0068335.pdf-21-Unnamed_7
Genes (28): ACTBL2, ATP6V1A, BPGM, CDH17, CDK15, CGN, CLUL1, COX10, CRHBP, DNAJC5B, FAM170A, FAM53C, FRYL, HRH1, KRTAP11-1, MAP3K4, MLXIP, NFKBID, NXPE1, OLFM2, PCDH8, PSRC1, REC8, RNASEL, RTP1, SLC9A5, STPG4, TMCO4

Column: pone.0068335.pdf-23-Unnamed_8
Genes (41): ARNT, BPIFB6, C1QL3, CDX1, CKM, CUL3, DNAJC6, GFRA4, GTF2E2, GUCY1B1, IFIH1, INPPL1, IQCE, KIF20A, MOBP, NCALD, NOL10, NOXRED1, NRGN, OLFM3, OTUD6A, PAX4, PDK4, PFDN5, PLP1, RNF222, RNF38, SAP30, SCN7A, SLC9A2, SNAP25, SNTA1, SPHKAP, SRP54, STK39, SYT12, TANK, TBC1D15, TIAL1, TTN, ZNF326

Column: pone.0068335.pdf-24-Unnamed_7
Genes (26): ADAMTS17, ADAMTS5, ANKAR, ASB4, BCCIP, DIS3L2, DZANK1, FAM177A1, FANCC, FOXN1, GUCY2D, HPGDS, LSG1, MEP1B, MRPL15, NAA25, PPIG, PSMD4, RNASE1, RPL26, RXFP2, SERPINB2, SIPA1L3, TAF15, TESK2, TOMM5

Column: pone.0068335.pdf-25-Unnamed_10
Genes (42): C2orf72, CCL19, CD4, CES4A, CHRNE, CLEC1B, CNP, CSF2, DHRS9, DNHD1, ELOVL3, FCHSD1, FRRS1L, GARIN1A, GARIN6, GBA3, GPR119, IL20RA, INSL5, IQUB, KIF21A, KLF13, LTN1, MRS2, MS4A2, NAA25, OTOP2, PCARE, PRR3, RASGRP4, SCGB3A1, SLC14A1, SLC15A5, SLC18A1, SLC5A9, SLC7A13, SLFN14, STAMBPL1, STAR, TMEM267, TRIM67, TYMP

Column: pone.0068335.pdf-26-Unnamed_13
Genes (42): ACTRT1, ADAMTS18, ATP4A, ATP8B2, CD2, CD244, CEL, COL17A1, CYP26C1, DQX1, FBP1, FKBP1B, FSTL5, GALNT13, GLB1L3, IRX2, KCNK1, KCTD19, KRTAP19-4, MPP2, NAV2, OXTR, P2RY10, PCTP, PIGR, PLCZ1, PRPF18, PTCH2, PZP, RET, RINL, SLC13A1, SPATS1, SPINK1, SPNS3, SSTR2, TINF2, TMED6, TRIM35, UBASH3B, XKRX, ZDHHC19

Column: pone.0068335.pdf-27-Unnamed_9
Genes (27): ACTBL2, ATP6V1A, CDH17, CDK15, CLUL1, COX10, DNAJC5B, FAM170A, FLT3, FRYL, HRH1, KLHL1, KRTAP11-1, LRRTM4, MAP3K4, MAPKBP1, NFKBID, OLFM2, PCDH8, PRG3, PSRC1, RHCG, RNASE1, RNASEL, RTP1, SCML4, STPG4
